Paper: PMC12955825
Source: Rummagene, which extracts columns of genes from supplementary tables. Genes are given as human symbols even where the study used another organism, and not in the table's order.

Column: v1.xml-Table_1-Candidate_Receptor
Genes (17): ALDOA, ANXA1, BAG3, C1QBP, CALR, CALU, CASQ1, COL11A2, CRYAB, CSTA, CTSG, DES, HRG, LTF, PPIB, PRDX3, SEC31A
